Paper: PMC10195133
Gene lists read by software from the paper's tables and supplementary files (Rummagene). Names were converted to human gene symbols, whatever the organism studied; row order is not kept.

Column: 42003_2023_4910_MOESM6_ESM.xls-TableS7-CD68-DGE-GeneID
Caption: anti-inflammatory genes in week 1 and increased pro-inflammatory genes in week 2 (Supplementary Data **3**)  Supplementary Data 3
Genes (438): MT-CO3, C6orf62, CYB5A, HEXB, EMP3, FBP1, RPS6KA1, FCGR3A, FAM20C, TNFSF13B, UGP2, MFSD1, IFI6, SDC2, CCL4, RPL3, SERINC1, ATP6V1B2, FYB1, CCL3, SERPINA3, ADAM17, RPL29, PHLDA1, CD53, RPS15A, HSP90AA1, HMGN3, CHST11, RPL5, NPM1, RPS8, RPS26, ACSL1, MARCO, CD36, GPNMB, GADD45B, EMP1, S100A4, ATP6V1G1, JARID2, CDC42EP3, NUMB, MACROH2A1, GPR183, DENND4C, MT-CO2, MT-ATP6, NACA, IL17RA, COMMD6, CLU, FGL2, RAC2, RPL26, TBC1D2, B4GALT5, SLC43A2, EIF5, MS4A6A, VAT1, ATP6V0A1, SEMA3C, CD24, SH3BGRL3, GBA1, JUN, ARAP1, DSTN, ATP6V1F, PPT1, CERT1, ATP1B3, YWHAH, RPS20, RPSA, CXCL3, BCAT1, FNIP2, XIAP, MT-ND3, IER2, FABP5, YBX1, AHCYL1, GNA13, HMGA1, LASP1, PIGR, LPL, GBP2, RPL7, MRC1, EIF3E, TPP1, RPL28, CCRL2, PRKAR1A, NCF2, TXNRD1, PLEKHO1, HSPB1, RPL30, ATP6V1A, ABL2, ASAH1, RPL23A, RPL37A, S100A10, PTGER4, SLC29A3, RPS24, RNF13, LAMP1, RAB20, UQCRB, TNFSF10, RAPGEF1, FLNA, GBP1, PRKAG2, SERPINB1, UGCG, RPL18A, HPCAL1, BRI3, HSD3B7, GLMP, ITGAX, HAVCR2, NCEH1, RAB10, HCST, CD74, GSTO1, OLR1, CD84, TPT1, MITF, RPS12, PSME2, LY6E, GM2A, CTSL, NAMPT, PDXK, CEL, CHRDL2, ACTG1, BTG2, LRRFIP1, MAPK6, CCR1, CPD, COLGALT1, TNFAIP3, LIMS1, IFI16, TPM4, TRIM25, TMED5, CYFIP1, MT-CO1, MARCKS, PTPRE, NFKBIZ, GIMAP4, CSTB, GMFG, FUS, SH3BP5, TGFB1, MT-ND1, ASAP1, ZNF385A, S100A6, BCAP31, EEF1B2, PIK3AP1, HECTD1, ADA2, AQP9, TM4SF19, RPS27L, C1QA, CPM, CSN3, MT-ND5, KRT19, OTOA, CSN1S1, ACTN1, S100A9, PSMB8, LTF, TIMP1, ATP2B1, EEF1A1, ANXA5, MDM2, CLTC, HNRNPA1, RPL34, G0S2, PRKCB, ARHGDIA, PLXDC2, CXCL2, TDP2, SLC12A6, OPN3, IFITM2, APOE, SQSTM1, FGR, RPL13, GPCPD1, SPINT2, NAA50, ADAM9, PLPP3, C1QC, ARRB2, C5AR1, TOMM7, ATP1A1, CD9, MAP4K4, NUPR1, IGF2R, CORO1C, S100A1, EFR3A, FERMT3, NINJ1, RPL35A, IRAK1, MBP, GRN, SPTSSA, GRINA, CFD, RPL22, ATP13A3, MYO9B, CIRSR, LGMN, DAZAP2, TALDO1, SLC6A6, TPM1, PLEKHO2, CTSC, MT2A, HLA-DMA, RPS28, CYP27A1, MT-ND4L, JAK1, C12orf57, ABR, RPL12, SPAG9, ATP6V0D1, RPL32, RPL13A, SDCBP, RPL21, EPSTI1, RPS3A, IFITM3, IL6R, MT-ND4, MCOLN1, IL1RN, DICER1, P2RX7, FCGR1A, LSP1, KYNU, RPS4X, LGALS3, PSAP, IER3, CTSB, VAMP5, AHNAK, RPS6, RPS13, RBM47, CSN2, PGD, CTSD, KCNAB2, HLA-DPA1, SORT1, BTG1, B4GALT1, ALCAM, IL1B, GAPDH, CALM3, SGK1, ELOC, POR, NFKBIA, CD99, LDHA, TTYH3, PTPN6, CREG1, ZNF207, SLC38A2, PNRC1, AGAP3, SOD2, HEBP2, CELF1, LIPA, KIF1B, ANXA11, YBX3, RPS25, CD63, FOS, APOC1, RACK1, SLC1A3, CD59, ADAM10, P2RX4, OSBPL8, NPC1, DUSP2, LITAF, CYTH4, KLHL6, RPL36A, CEBPB, PLIN2, SIRPA, MGLL, PNPLA6, CHI3L1, MT-ND2, G6PD, RPL31, BACH1, TMEM127, TMEM33, RPLP0, SLC11A1, AIF1, EIF3H, IQGAP1, USF2, HLA-DQA1, KIAA0930, RPL6, PIM1, MT-CYB, PPDPF, DUSP1, LALBA, CCDC88A, ATP6V0C, HLA-DPB1, CCL3L1, NPL, PSMB9, PLAAT4, TXN, PCBP1, GLIPR2, ZFP36, JUNB, GNS, RPS23, NICOL1, RPL17, FABP3, CCL4L2, OSBPL11, NOP10, CPEB4, EIF4G2, CD44, SCGB3A1, CRIP1, M6PR, CD164, PPP1R15A, RAB1A, TNS3, ATP6AP1, SOAT1, CXCL8, DEFB1, STAT1, TAGLN2, FABP4, LYST, RPL37, LMNA, CD68, TFRC, PPA1, HLA-DRB1, MGAT1, RPL39, CD83, RPS27A, HLA-DQB1, MFSD12, PSME1, HLA-DRA, GGA1, RPL14, TCIRG1, IRF1, HLA-DRB5, RPLP1, EGR1, SOCS3, HSPD1, RPL10A, ATP6V0B, HLA-DMB, RHOA, MGST3, THRA, PLEKHB2, LAP3, RGCC, LHFPL2, TRIM33, ZFYVE16
